Paper: PMC9892931
Gene lists read by software from the paper's tables and supplementary files (Rummagene). Names were converted to human gene symbols, whatever the organism studied; row order is not kept.

Column: LSA-2022-01715_TableS4.xlsx-Protein_complexe_assignment-GeneName; LSA-2022-01715_TableS4.xlsx-Protein_complexe_assignment-SymbolA; LSA-2022-01715_TableS4.xlsx-Protein_complexe_assignment-SymbolB
Genes (425): SARNP, VPS35L, NAB1, SNAP29, ARPC3, MYO9B, CXXC1, CRCP, ELP4, TAF10, STK11, ERP44, BORCS6, FOSL2, NSD1, ARID2, NKAPD1, PPIL2, POP7, HDAC3, SGF29, COMMD8, INTS12, COMMD3, INPP5K, STUB1, RFK, ARPC2, EPRS1, TXNDC11, TFPT, XRCC6, WBP4, FERRY3, GNL3, RBBP4, BLM, VHL, ATP6AP2, IL1RN, SUZ12, SLC39A7, ATP6V1C1, BORCS8, TRAF2, TSEN2, PSMG2, MED18, BSCL2, ATP6V1E1, PATL1, TGFBRAP1, DDOST, TNIP1, MED26, SSB, NELFA, RHBDF2, SMARCC2, ZNF382, KMT2C, RPP14, AFG2A, COMMD5, HSPA8, RSU1, COLGALT1, FLCN, SMARCD2, LAMTOR4, NUFIP1, ATF3, ATP6AP1, LIMS1, BRD8, SETD1B, PDCL, FECH, KXD1, PBRM1, TRIM28, PNISR, RRAGA, PPME1, HNRNPLL, ELP2, FARSB, DDX55, EHBP1L1, DYRK1A, TAF1C, BACH1, ATP6V1F, VAC14, ALG6, ARPC5, RMP64, PELP1, KTI12, MRGBP, ILK, TSEN54, DERL2, SBNO1, VMA22, E4F1, PAPOLA, MAGT1, EXOSC1, ARID1A, TRAF3, MTMR9, ELP1, FBXW2, XRCC5, STARD7, MOB4, KDSR, DHX36, RPRD2, RBSN, SNRPB2, RARS1, LAMTOR1, BIRC2, CINP, VPS16, EIF2B1, AFG2B, BORCS7, GMPPB, LAMTOR3, IPO11, WASHC5, CDKN1A, EMC1, SNAPIN, TBL1XR1, TSEN15, VPS18, SCFD1, RPS14, MLLT1, SMARCA5, WDR46, ALG8, RPL14, PPP2R3C, XPR1, GTF2H4, LAMTOR2, ALDH18A1, SIAH1, POLR3K, ARGLU1, PSMD11, EXOC7, WDR36, INO80D, ARPC4, BTN3A1, JTB, CTR9, ASH2L, WDR7, PPP1R21, VPS41, CERS2, WASF2, EIF5A, EIF3I, WWP2, TAF3, VPS45, DCAF10, NVL, PSMB7, COMMD10, DOHH, SMARCB1, DPH1, KRI1, GTF2H5, NELFB, AIRIM, PPP4R3A, DNAAF10, ASCC3, ARPC1B, MOCS3, CFAP298, SIN3A, RABGEF1, CPSF4, TEX10, MGAT1, SCOC, CLPP, SENP7, ELP3, EPC2, MAFB, VPS33A, DAZL, DIS3, MIOS, LEO1, RAB3GAP1, DHX33, CYLD, RUFY1, EPC1, RAB21, NAA30, UTY, POLR2B, HECTD1, P4HA1, BORCS5, ATP6V1D, VPS29, CD2BP2, IPO7, CIAO2A, HYPK, ACTR2, PRDM15, DERL1, HGS, STT3B, SEC62, TRAPPC2L, NAA15, VMA21, TIPARP, DAXX, BIRC6, EXOSC5, POLR1C, MED16, UBA2, NCKAP1L, ATP6V1A, COMMD2, ALG2, SRSF1, ZC3H3, LSM4, ELP5, THOC1, ALG11, IMMT, NOC4L, GFER, INO80B, VPS35, PDS5A, WDR24, CCDC93, PPP2R2A, CYFIP1, SAE1, TRPS1, ANKS1A, ACTR8, ELOB, YY1, CCDC22, THOC5, PDS5B, DPY30, MNAT1, UTP23, GPN3, FARSA, EXOC1, PDPK1, PHF6, GTF3C3, NUP88, RAP2C, TMEM258, FBXO11, RBM4, ARAP3, GNL3L, MBTD1, ILF2, STRN, PPP2R1A, FURIN, GRB2, ATF7IP, ILF3, VPS8, RBMX2, USP19, RC3H1, JUNB, COPS3, INO80, NKRF, KRR1, POP5, PIK3R4, GPN2, EIF3D, STOML2, P4HB, GTF3C4, CTCF, PIP4K2A, NELFE, BPTF, JUN, NKTR, NDOR1, MEF2D, GTF3C5, LAMTOR5, VPS54, SNAP23, CCDC120, PAGR1, PAXIP1, BLOC1S1, UTP20, CCNH, TMED2, NAA38, OSBPL8, SUGT1, ATP6V1G1, ITPA, PRKAR1A, KIDINS220, EGR1, TELO2, TAF7, TIMM10, UXT, EEF1G, DCUN1D5, IPO9, POLR3B, VPS52, MLST8, EP300, SRP14, EXOC2, PWP2, ATG7, SGPP1, BECN1, CREBBP, TRNAU1AP, RBBP5, SRRM1, TSR1, COPS4, EXOSC8, NELFCD, WASHC3, SKIC8, BLOC1S2, LYN, SLC7A1, PCMTD1, COG6, MAP4K4, POLR1B, THOC3, TLN1, PPP6C, PSMG1, AATF, POLR2F, NFRKB, USP9X, BRD7, PSMD13, CERT1, POLR2I, GCN1, RHOBTB3, TRMT6, RPP30, STXBP3, WDR59, WDFY3, RPSA, YLPM1, SLC33A1, KARS1, TOE1, SRP9, RPP38, TRIM33, PSMD4, MSMO1, NOP16, RAB14, PLOD3, RPTOR, PRPF39, COMMD4, RPRD1B, MIDN, PIP4P2, TAF5, UBE2L3, BRD2, RPS19, RPN2, EIF3H, MPLKIP, PTPA, ACTR3, COG7, WDR18, USF2, TNFAIP3, NAA35, DDX10, BRK1

Column: LSA-2022-01715_TableS1.xlsx-Depleted_PhagoLate_vs_PhagoNeg-GeneName
Genes (714): FXN, DOHH, GFPT1, MLLT1, PELP1, LRRK1, RHOBTB3, RGL2, GTF3C4, NSD2, CHORDC1, WDR1, TAF5, ILF2, RAB14, SLC39A7, COMMD4, ELP5, SEC62, DRG1, RMP64, HDAC3, TXNDC11, DDX5, COLGALT1, IPO11, CDKN1A, TRMT5, RAB18, TSEN54, RAB21, ASH2L, ELAC2, ALG11, GCN1, RPN2, POP7, HYPK, IWS1, HYOU1, THOC5, RPRD1B, DHX29, IMMT, UBE2K, BIN2, COG6, VHL, EPC2, DDX42, TPT1, ARAP3, PPP2R1A, TNPO3, TRNT1, UVRAG, EXOSC1, TSR2, MSTO1, PSENEN, HNRNPL, ANKFY1, FOSL2, VMA21, TIMM22, DOLPP1, SUGT1, PIP4P2, DHX16, MPDU1, TMED2, TRMT6, PSMG2, BORCS8, ALG9, ACACA, EIF5A, ATP6V1F, NKTR, SETD1B, NELFA, MPI, UBXN7, SNAP23, RBM18, UBQLN4, TAF3, FECH, NAB1, TNIP1, SLC7A1, TRPS1, APMAP, HNRNPA2B1, GTF2H5, EGR1, SGMS1, JUNB, ZSWIM6, TIPARP, ALG8, STXBP3, SMG7, PRRC2A, ARGLU1, RTCB, LAMTOR2, YLPM1, MATR3, INO80B, PRDM15, BORCS5, WDR24, CDC50A, PTK2B, DDX55, OTUD6B, MAPKAP1, RPS11, NAA30, CFAP298, SAE1, UROS, PAN3, COPS3, BTN3A1, BLOC1S2, DPAGT1, PIK3C3, KDSR, KXD1, ALDH18A1, DNAJC17, DERL1, NARS1, SYK, VPS54, ALG13, FDX2, ROMO1, MBTD1, CHIC2, KLF6, NELFE, TSR1, FLCN, KRR1, CYB5R4, STRN, TTC4, VPS41, AMBRA1, DIS3, MED18, FBXW2, AIRIM, KHDRBS1, EHBP1L1, NPC1, RTTN, CCAR1, PAXIP1, ATP6V1C1, XRCC5, ZNF207, PLAUR, RHBDF2, WDR59, PSAP, CMTR1, RPP38, HEMK2, VPS35L, WWP2, SNAPIN, UBALD2, ATG7, GNB1L, DDX59, PDXK, ARF4, MAU2, BRD8, CYLD, TGFBRAP1, ENO1, TRIM33, ARPC3, AARS1, UXT, NFE2L2, RUFY1, PTPN7, PRMT1, SIN3A, PMVK, SOD1, STOML2, VPS33A, SENP7, AFG2A, HDAC9, TRAF3, NFKB2, LYRM4, STK11, LSM12, DHPS, IPO9, MYO9B, GNL3L, NUDT4, PSMD13, CERS2, PBRM1, ILF3, SMARCA5, USP8, SENP1, EEF1G, PLOD3, MTMR9, CCDC22, EXOSC5, NVL, BLM, HECTD1, PRPF39, WASHC3, HMBOX1, ARPC5, NSFL1C, XRN2, VPS18, ALG1, TMEM127, COMMD10, ELK4, DDX10, PRKCD, MLST8, TBC1D10B, ATF4, MPLKIP, ACTR8, WASF2, SEC63, MICALL1, DPM2, PSMD4, ELP3, TNKS, DTX2, RPRML, RAP2C, TBL1XR1, JTB, KRI1, UTP20, THOC3, TARS1, PDCL, COMMD8, SLC35B1, HSPA8, SETD3, FARSA, RBBP4, SARNP, VAC14, HOXC8, SLC25A28, DMTF1, ELP1, TNFAIP3, PSMB7, SLC38A1, SLC6A8, SRRM1, UBA2, TRIM28, WDR91, XRCC6, POLR2I, KEAP1, CTR9, ARF6, CHD2, SYS1, PIK3CG, SIK3, VMA22, STARD7, JUN, DHX36, EXOC2, RFK, NFRKB, OXLD1, CATSPERE, SEC61A1, GTF2I, RTKN2, ARPC1B, DAXX, PFKFB2, PLEK, ARPC2, SPI1, PYROXD1, MNT, MTOR, WAPL, ITPK1, METAP1, PPP6C, USP19, BORCS6, DPH6, KTI12, ADAM17, UTP23, IL1RN, IPMK, SNRPA, YY1, VPS52, COMMD2, COMMD5, UGP2, FCGR1A, SMARCB1, GPN2, RPS14, PPIL2, TEX10, EP300, ATP2A2, FDFT1, ELP4, USP9X, MIOS, CINP, SPOP, TRIAP1, TMEM208, ZNF382, DPH3, NKRF, EIF3H, DPY30, CLEC16A, NUP88, RPS6KA1, BPTF, GABPB1, BLOC1S1, BRD7, HSPA9, OSBPL8, POLR2F, MPC1, LAMTOR1, CD2BP2, BAZ1A, BACH1, SNRPB2, EXOSC8, LSM4, DNTTIP1, SYVN1, RABGEF1, TTI1, ABI1, TMEM258, ZNF281, ATP6AP1, GMPPB, ADAT2, ARID1A, ACO2, BORCS7, DERL2, GTF2H4, EIF3I, C12orf56, DPH1, HGS, PCMTD1, PIK3R5, NSD1, PTPMT1, SCAF4, SIAH1, BIRC2, ILK, CCNL1, RPSA, PIAS1, ARFRP1, CHD8, WDR82, TSEN2, DPM1, DHX37, MED26, CCNH, USP1, MGAT1, FBXO11, PDPK1, CPEB2, TAF1C, AXIN1, HSD17B12, ATF3, PAPOLA, RPRD2, PGM3, PPP2R3C, FERRY3, SGF29, SCOC, AHRR, CXXC1, OR10G8, CRCP, RBMX2, RFT1, APBB1IP, EMC1, DPM3, PAGR1, CTU1, GTF3C5, RBM4, NUFIP1, PEPD, VPS8, PEDS1, WDR46, NOC4L, ITPA, RHEB, SCFD1, CSK, RBSN, ZC3H3, DCUN1D5, SLC4A7, MAP4K4, PDS5B, SKIC8, RSU1, INO80D, TAF10, WDR7, ACTR2, CEBPB, MSMO1, CSNK1A1, ELOF1, ANK3, NELFB, EIF3D, NKAPD1, HIRIP3, ATP6V1G1, BIRC6, UBE2G2, SLC25A1, GFER, ATP6V1D, CCDC93, POLR1C, AATF, PDS5A, FXR1, CPOX, NUDC, PPIL4, EIF5, MED16, DCAF10, AFG2B, CLN8, SMARCC2, RTRAF, WDFY3, PIK3R4, TFPT, TBCB, KARS1, CREBBP, CWC27, CPSF4, PCID2, PSMG1, ATF7IP, RAP2B, NAE1, NAA38, TLE3, ASCC3, TRNAU1AP, SRP14, MRGBP, CMTR2, PPA1, RPL14, SRP9, DYRK1A, MEF2D, POP5, WASHC5, DLST, RPTOR, SENP2, STAG2, PHF6, GPN3, MEF2C, SLC25A37, VPS16, INPP5K, PSMD11, EXOC1, NELFCD, DDOST, ARID2, VPS39, TLN1, TRAF2, DAZL, SERPINA10, STT3B, ATP6V1A, ACTR3, MSL2, RPS19, GCLC, ETS1, ALG14, KMT2C, SNAP29, TOMM40, WBP4, HDGF, HSPA14, ATP6AP2, POLR2B, BSCL2, UGCG, SBNO1, TAF7, PPME1, ALG12, PNISR, G3BP2, PATL1, SLC38A2, THOC1, STT3A, MNAT1, XPR1, SUZ12, ALG6, RARS1, UBA6, AUP1, RIC8A, WDR18, EIF2B1, ARPC4, CTNNBL1, WDR36, PPP4R3A, FARSB, SQSTM1, FBRS, CORO2B, RAB3GAP1, XPNPEP1, P4HA1, COPS4, CERT1, CIAO2A, BECN1, RBBP5, PPP1R21, TOE1, E4F1, USF2, CTCF, BRAP, LAMTOR4, ELP2, TELO2, NOPCHAP1, STUB1, PRDM1, NOP16, GRB2, RPE, MOCS3, EXOC7, PREX1, DHX33, NFKBIE, LIAS, ARL8B, BRWD1, MSR1, RRAGA, TPI1, MORC3, MAGT1, LIPT1, GNL3, SGPP1, RAB5C, LEO1, PTPA, HAPSTR1, SOD2, P4HB, INO80, ALDOA, RC3H1, KIDINS220, POLR3B, PIP4K2A, MIDN, ZBTB14, EPRS1, CATSPERB, PMM2, AZIN1, IPO7, ANKS1A, RAE1, MAFB, ATP6V0E1, ATP6V1E1, PRKAR1A, VPS45, LIMS1, ARL1, POLR3K, PPARG, MOGS, MOB4, ALG2, SRSF1, SEL1L, BRD2, POLR1B, COG7, CLPX, TRAPPC2L, TSEN15, SMC1A, RPP14, TIMM10, RAB7A, ARMH3, UTY, DOLK, VPS35, PITPNB, NDOR1, VPS29, INTS12, LYN, PPP2R2A, RMC1, DPH5, CLPP, BRK1, KDM3B, RSPH1, DNAAF10, CCDC120, PHIP, RPP30, ERP44, NCKAP1L, ZRANB1, NAA15, ARF1, LCMT1, UBE2L3, COMMD3, DDI2, NAA35, LAMTOR5, CYFIP1, EPC1, FURIN, SLC33A1, MTDH, TRERF1, ALG5, LAMTOR3, HNRNPLL, TKT, ENY2, SSB, PWP2, ZBTB17, GTF3C3, ELOB, SMARCD2, THG1L

Column: LSA-2022-01715_TableS1.xlsx-Depleted_PhagoLate_vs_Input-GeneName
Genes (275): TRMT5, CCDC93, SYK, EIF3H, PAN3, SCAF4, RUFY1, ATP6AP2, CINP, DYRK1A, EP300, ARMH3, TMEM127, PYROXD1, ARF4, PAXIP1, ILF2, STT3B, VPS54, COMMD8, MUTYH, CDC50A, DPAGT1, FBXO11, FECH, ACTR8, KDSR, ATP6V1H, XPNPEP1, SEL1L, UBA6, POLR3B, FLCN, PPP2R2A, VIM, RARS1, ALG2, RPS6KA1, HEMK2, PDCD6IP, MPDU1, WDFY3, TRIM28, DNTTIP1, SDHB, SIAH1, DOLK, INO80B, DDX5, USP15, TOMM40, ARID2, MSL2, PAGR1, HDGF, CHD8, RBBP5, BLOC1S2, BORCS8, PPP1R21, LAMTOR5, SMARCD2, UBXN7, ASH2L, CMAS, VPS33A, ACTB, LAMTOR1, TFPT, UGCG, ADAT2, UTY, VPS41, INTS12, NELFA, RHOA, ARL1, SMARCA5, PIK3C3, LEO1, DDX59, RPTOR, UBTF, MLST8, DHPS, LCMT1, ATP6V0E1, RRAGA, NCKAP1L, PSMB7, JUNB, ENO1, MSR1, TRAPPC2L, NFKBIE, HSPA8, VPS45, ELAC2, PTK2B, HAPSTR1, KLF6, PES1, NFRKB, CIAO2A, WDR7, CSK, ANKS1A, MIDN, AZIN1, TRAF3, P4HB, ELOF1, METAP1, SERPINA10, TMEM208, SLC33A1, TRNT1, DOHH, NAA35, DPH3, BRAP, ACTR3, TRIM33, KMT2C, ARPC2, CLPP, CREBBP, FARSB, ETS1, CUEDC2, SOD1, POLR2B, TIPARP, CPSF7, PDCL, RGL2, KCNU1, OTUD6B, GNB1L, MAP4K4, SYVN1, PITPNB, SPOP, PIAS1, ACTR2, KLHL28, BRK1, ALG1, WDR1, CCDC22, IPO7, SMARCB1, SPI1, DRAM2, IPMK, FERRY3, GANC, LAMTOR2, STOML2, NFKB2, XPOT, NELFB, MOGS, DNAAF10, SUGT1, SMC1A, CUL3, STK11, DIS3, IPO11, RIC8A, VMA22, NHLRC2, PLEC, IQGAP1, RAB21, MBTD1, BPTF, ARF6, NAA30, STAG2, NSD1, INO80, COMMD2, PEDS1, BORCS7, SGMS1, RAB14, PRKCD, RAB7A, SLC25A28, GNA13, TRMT6, RPE, VMA21, SYS1, LAMTOR3, ALG6, PIK3CG, BORCS5, PIK3R5, COMMD3, TPT1, RHBDF2, CERS2, GTF2I, ATP6V1A, ADAM17, PIGL, PRDM15, RSU1, WASF2, VPS35, MATR3, SETD1B, TSEN54, RTCB, FDFT1, VPS16, EGR1, FBXW2, THG1L, PGM3, GCN1, CDKN1A, CPOX, ARPC3, VPS8, POLR1B, TM9SF2, DAXX, PTAR1, ALG13, GPX7, OR5B12, GPN3, BRD2, MPI, COMMD10, XPO4, KEAP1, TKT, MAFB, ARFRP1, LAMTOR4, NKTR, MORC3, VPS39, SLC39A7, UVRAG, LIAS, VPS29, MON2, GMPPB, SNAP23, VPS18, XPR1, ELK4, MNAT1, ARPC4, FNIP1, RC3H1, VHL, CHORDC1, EIF5A, OR6N2, USP9X, TBC1D10B, PPP2R1A, SENP1, WASHC5, PPP6C, MLLT1, CYFIP1, GJB2

Column: LSA-2022-01715_TableS1.xlsx-Enriched_PhagoNeg_vs_Input-GeneName
Genes (248): BORCS8, ACTR2, SLC39A7, PSMD11, HEMK2, UVRAG, MGAT1, PIK3R5, GRB2, EXOC7, LAMTOR4, HECTD1, VPS8, PTK2B, ARPC4, SCFD1, VPS41, TIPARP, TBL3, VPS39, TNKS, DGCR8, STAG2, SMARCB1, SGF29, TLN1, UTP23, PYROXD1, FERRY3, TM2D1, TRAF3, NELFA, IPO9, CSNK1A1, P4HB, AUP1, KTI12, RFT1, UBALD2, RPS14, MPI, LPXN, CTU2, NSFL1C, SEPHS2, VMA21, AP1M1, METAP1, RCE1, CHD8, DOLK, APMAP, NELL2, CTNNBL1, UBE2R2, ACTR3, PMM2, ENY2, RBBP4, ELP6, POLR1D, MATR3, WASF2, PDPK1, WDR46, BPTF, SLC6A8, PIK3C3, FBXL19, CEBPB, MOCS3, SKIC8, DYRK1A, APBB1IP, FURIN, RING1, ELP1, ZRANB1, DHPS, ARF1, GCLC, CCDC22, ATP6V0E1, TAF3, COLGALT1, MAFB, PPP1R21, PSENEN, MLLT1, GNB1L, GTF2H5, SEL1L, SPOP, PTPMT1, VPS45, EPC2, LSM12, RTTN, MORC3, EIF5, NLE1, TAF1C, COMMD2, TIMM10, EPC1, PHIP, SOD2, EIF5A, SUZ12, FBXW2, MEF2C, TRMT61A, RAB5C, NAA30, SMARCA5, RPS6KA1, RAE1, COMMD4, STT3B, INO80D, SIRT6, ALG1, HSP90AB1, MEF2D, ILF2, TRIM28, MIDN, STK11, VPS18, PGM3, SIK3, PNISR, THOC3, HSD17B2, ZSWIM6, SLC39A10, DPY30, LAMTOR3, LYRM4, RAB14, BORCS5, MICALL1, PAXIP1, VPS33A, SIAH1, CMTR1, LAMTOR1, DPAGT1, POLR1A, FDX2, FCHO2, MSL2, RPP30, TRMT6, POP7, NCOA2, ANKS1A, NKAPD1, PELP1, DHX33, CTDNEP1, PSAP, ERP44, KEAP1, HDAC3, TRPS1, BACH1, NFE2L2, RAB35, HGS, CERS6, AMN, CSK, CTU1, ZNF646, DNTTIP1, DERL2, VHL, PITPNB, BRK1, TMEM208, VPS35L, ALG13, PDCD4, TCTN2, VPS16, C6, AMBRA1, LAMTOR5, TPT1, PIK3CG, FXN, ARMH3, SREBF2, SETD1B, TMEM258, THAP11, ELOF1, PSMD13, RABGEF1, DPM2, SLC25A37, WDFY3, ILF3, ASH2L, PRKAR1A, WASHC5, PDCD5, RBBP5, ALG11, RAB7A, UTY, METAP2, HUS1, SEC63, PBRM1, TBC1D10B, MTOR, WDR59, HYOU1, DPH1, ARF4, CHD2, VAT1, AHCY, DHX29, EPRS1, HDAC9, BRD2, EIF3H, POP5, CLPP, MAPKAP1, TSR1, NSD1, RHBDF2, ELOB, CFAP298, SLC8A2, ELP5, FBRS, IPO11, SMARCC2, LCMT1, NOL7, DOHH, RPN2, LAMTOR2
